Gene lists read by software from the paper's tables and supplementary files (Rummagene). Names were converted to human gene symbols, whatever the organism studied; row order is not kept.

Genes (5): DRC1, DRC5, DRC4, DYNC1I2, DRC2
Column: 294.nxml--Mutated_gene
Caption: al., 2013. The motility defects in these mutants were rescued in the transformed cells (**Table 1**)  Strains used in this studyDRC1DRC2DRC4DRC5IC2IC140

Paper: PMC4294676
